Paper: PMC10082502
Gene lists read by software from the paper's tables and supplementary files (Rummagene). Names were converted to human gene symbols, whatever the organism studied; row order is not kept.

Column: 40104_2023_847_MOESM1_ESM.docx-0-Table_S1_Primer_sequences_are_used_for_real-time_PCR_analysis_1
Caption: Total RNA was extracted from 200 mg muscle samples from **1**  Additional file 1: Table S1. Primer sequences are used for real-time PCR analysis. Fig. S1. Regulation of lipolysis in adipocytes signaling KEGG pathway in muscle tissue. Fig. S2. Biosynthesis of unsaturated fatty acids signaling KEGG pathway in muscle tissue. Fig. S3. PPAR signaling KEGG pathway in muscle tissue. Fig. S4. Fatty acid biosynthesis signaling KEGG pathway in adipose tissue. Fig. S5. Linoleic acid metabolism signaling KEGG pathway in adipose tissue. Fig. S6. PPAR signaling KEGG pathway in adipose tissue
Genes (7): FABP4 ACACA SCD5 GAPDH ADIPOQ FASN ACSBG2
